Gene lists read by software from the paper's tables and supplementary files (Rummagene). Names were converted to human gene symbols, whatever the organism studied; row order is not kept.

Genes (21): BIRC3 CCL5 CD38 CEBPD CHI3L1 CXCL10 CXCL11 CXCL9 EHF HMGA1 LILRB2 MAVS NCOA3 OGT PIGR PIP4K2A SAMHD1 TAP2 TCF4 TRAF6 TXNIP
Column: pone.0028125.pdf-1-Unnamed_0

Paper: PMC3225375
